Source: Rummagene, which extracts columns of genes from supplementary tables. Genes are given as human symbols even where the study used another organism, and not in the table's order.

Genes (17): AP2B1 APP C9 CTSB CTSD CTSF CTSL CTSZ DPP7 FUCA1 GM2A HEXB LAMP1 LAMP2 LYZ TCN2 TPP1
Column: 13195_2019_Article_533.nxml--Gene
Caption: The proteins of interest for quantification by PRM-MS are listed in Table **2**  Protein targetsAP2B1APPC9CTSBCTSDCTSFCTSLCTSZDPP7GM2AHEXBLAMP1LAMP2LYZFUCA1TCN2TPP1Ubiquitina

Paper: PMC6745076
